Paper: PMC9347150 (part 2 of 2)
Gene lists read by software from the paper's tables and supplementary files (Rummagene). Names were converted to human gene symbols, whatever the organism studied; row order is not kept.

Column: 10020_2022_513_MOESM4_ESM.xlsx-DEGs_COVID_vs_other_conditions-DEGs_in_COVID-19_vs_other_viral_ARIs
Genes (2077): A2M, AADACL2, AASDHPPT, ABCA13, ABCA5, ABCA7, ABCC9, ABCD1, ABCD2, ABCD3, ABCE1, ABHD10, ABHD12B, ABI2, ABLIM1, ABO, ABTB1, ABTB2, ACACA, ACAD11, ACADM, ACADSB, ACBD7, ACOT11, ACP1, ACRBP, ACSS3, ACTR10, ADAM17, ADAM19, ADAM28, ADAM32, ADAM8, ADAMDEC1, ADAMTSL3, ADAMTSL4, ADD3, ADGB, ADGRF5, ADGRG3, ADH1C, ADH5, ADH6, ADH7, ADI1, ADM, ADNP, AEBP1, AFG2B, AGER, AGL, AGO1, AGPS, AGR2, AGR3, AHCTF1, AHCYL2, AHDC1, AIDA, AK3, AK7, AKAP11, AKAP14, AKAP17A, AKAP6, AKAP9, AKR1B15, AKR1C1, AKR1C3, ALCAM, ALDH1A1, ALDH2, ALDH3A1, ALDH3A2, ALDH3B1, ALDH6A1, ALDH7A1, ALDH9A1, ALG10B, ALG11, ALG14, ALG9, ALMS1, ALOX15, AMY2B, ANAPC1, ANAPC13, ANAPC15, ANAPC5, ANK3, ANKEF1, ANKFN1, ANKHD1, ANKMY2, ANKRD23, ANKRD28, ANKRD45, ANKRD66, ANKUB1, ANO8, ANTXR1, ANXA2, AP2B1, AP3D1, AP3M1, AP3S2, AP5B1, AP5M1, AP5Z1, APC, APC2, API5, APOBEC4, APOBR, APOO, APOOL, APPBP2, APPL1, ARCN1, ARF4, ARFGEF3, ARHGAP18, ARHGAP21, ARHGAP32, ARHGAP35, ARHGAP42, ARHGEF18, ARID2, ARID5A, ARL1, ARL17B, ARL5A, ARL6, ARL6IP5, ARMC1, ARMC10, ARMC3, ARNT, ASB3, ASB8, ASCC1, ASCL2, ASF1A, ASNSD1, ASTN2, ATE1, ATF2, ATF7, ATF7IP2, ATG16L2, ATG2B, ATG4A, ATL2, ATL3, ATMIN, ATOX1, ATP6V1A, ATP7B, ATP8A1, ATP9B, ATRAID, ATXN10, ATXN7L3B, AZIN1, B3GNT5, B4GALNT2, BATF, BATF3, BBC3, BBIP1, BBS2, BBS4, BBS9, BCAP31, BCAS3, BCL2L1, BET1, BHLHE41, BIN2, BLOC1S5, BLOC1S6, BLTP2, BLTP3B, BMPR1A, BNIP3L, BPIFA1, BPIFB1, BPNT2, BRCC3, BRWD1, BTBD1, BTBD3, BTF3, BTF3L4, BZW1, BZW2, C11orf52, C12orf75, C12orf76, C18orf32, C1orf35, C1orf87, C22orf39, C2CD5, C3orf38, C4orf36, C5orf15, C7orf57, C8orf33, CA12, CA5B, CAB39L, CACNA1E, CACNA1F, CACTIN, CALM1, CALM2, CAND1, CANT1, CAPN7, CAPRIN1, CAPS, CAPS2, CARD14, CARF, CASD1, CASP3, CASP5, CAT, CBLL1, CBR1, CBR4, CBX4, CBX5, CBX8, CCDC12, CCDC122, CCDC127, CCDC138, CCDC144A, CCDC146, CCDC169, CCDC170, CCDC180, CCDC186, CCDC30, CCDC60, CCDC80, CCDC81, CCDC85B, CCDC88B, CCDC9, CCDC91, CCL2, CCL8, CCNG1, CCNJL, CCP110, CCPG1, CCT2, CCT4, CCT6A, CCT7, CCT8, CCZ1, CCZ1B, CD164, CD177, CD200R1, CD24, CD274, CD36, CD38, CD46, CD99, CDC14A, CDC14B, CDC16, CDC23, CDC27, CDC34, CDC42BPA, CDCA4, CDH23, CDHR3, CDK11A, CDKAL1, CDKL1, CDKL5, CDKN2AIP, CDKN2D, CEACAM3, CENPC, CEP120, CEP126, CEP20, CEP290, CEP295NL, CEP41, CEP43, CEP44, CEP57, CEP78, CEP97, CERKL, CES1, CETN2, CFAP107, CFAP126, CFAP20DC, CFAP221, CFAP251, CFAP263, CFAP276, CFAP418, CFAP43, CFAP47, CFAP52, CFAP54, CFAP61, CFAP68, CFAP69, CFAP70, CFAP90, CFAP97, CGGBP1, CHAF1A, CHD9, CHL1, CHM, CHMP3, CHN2, CHP1, CHP2, CHPT1, CHRNB2, CHST9, CHURC1, CIBAR2, CIMAP3, CIMIP1, CINP, CIPC, CKAP5, CLASRP, CLCN3, CLCN7, CLDN1, CLDN12, CLDN23, CLEC2D, CLEC4E, CLIC6, CLMN, CLN5, CLOCK, CLTC, CLXN, CMKLR1, CMPK1, CMSS1, CNIH1, CNN3, CNOT1, CNOT10, CNOT2, CNOT6, CNOT7, CNOT8, CNST, CNTNAP3B, COBLL1, COG2, COG6, COG7, COL17A1, COL18A1, COL4A1, COL4A2, COL5A1, COL7A1, COL9A2, COPA, COPB2, COPG1, COPG2, COPS2, COPS3, COPS4, COX11, COX20, COX7A2, COX7C, CP, CPNE3, CPSF2, CPT2, CRACDL, CREBL2, CREG1, CRLS1, CRTAP, CS, CSE1L, CSF2RB, CSMD1, CSNK1E, CSNK1G3, CSNK2A2, CSNK2B, CSRNP1, CSTPP1, CTDP1, CTDSPL, CTDSPL2, CTNNAL1, CTSO, CUL5, CXADR, CXCL17, CXXC4, CYB5A, CYB5R4, CYB5R5, CYP27A1, CYP2B6, CYP2F1, CYP2J2, CYP2S1, CYP3A5, CYP46A1, CYP4B1, CYP4V2, CYSLTR1, DALRD3, DAPK3, DAW1, DBN1, DCAF10, DCAF12, DCAF13, DCAF6, DCAF7, DCBLD2, DCDC1, DCTN4, DCTN6, DCUN1D1, DCUN1D4, DDAH1, DDB1, DDHD1, DDHD2, DDI2, DDR2, DDX18, DDX39B, DEF6, DEK, DENND4C, DGAT1, DGKH, DGUOK, DHFR, DHRS9, DHX32, DHX40, DHX9, DIMT1, DIS3, DIXDC1, DLAT, DLD, DLG1, DLST, DMD, DMXL1, DNAAF1, DNAAF10, DNAAF11, DNAH10, DNAH12, DNAH17, DNAH3, DNAH5, DNAH6, DNAH7, DNAH9, DNAI3, DNAI4, DNAI7, DNAJA4, DNAJC10, DNAJC15, DNAL1, DNM1L, DOCK7, DOK2, DPP8, DPY19L2, DR1, DRAM2, DRAP1, DRC2, DRC5, DRC8, DRC9, DSE, DSTN, DTHD1, DTWD1, DTX4, DUSP11, DUSP19, DUSP2, DYM, DYNC2H1, DYNLL1, DYNLL2, DYNLT3, DYSF, DZIP3, ECI2, ECT2L, EDF1, EEF1A1, EEIG2, EFCAB10, EFCAB14, EFCAB6, EFEMP1, EFHB, EFHC1, EFHC2, EGR2, EHD1, EHF, EHHADH, EID3, EIF1AX, EIF2A, EIF2AK1, EIF2S3, EIF3C, EIF3E, EIF3F, EIF3H, EIF3L, EIF3M, EIF4A1, EIF4A2, EIF4E, ELAPOR1, ELK4, ELL, ELP2, EMB, EML1, EMP3, ENGASE, ENKUR, ENPP3, ENPP4, ENPP5, ENTPD1, ENTPD5, ENY2, EPAS1, EPB41L1, EPB41L4A, EPB41L4B, EPHX1, EPPIN, EPPK1, EPS8L1, ERBB4, ERCC6L2, ERF, ERGIC3, ERH, ERICH1, ERICH3, ERICH5, ERMARD, ESD, ESRP1, ESRRG, ETNK1, EVI5, EXOC5, EXOSC10, EXOSC6, EXPH5, EYA3, EYA4, EYS, F2R, F3, FADS1, FAM107A, FAM111A, FAM111B, FAM120C, FAM216B, FAM221A, FAM228B, FAM229B, FAM47E, FAM50A, FAM81B, FAM91A1, FANK1, FARSB, FBXL19, FBXL2, FBXL4, FBXO11, FBXO15, FBXO2, FBXO22, FBXO25, FBXO28, FBXW11, FBXW2, FCRL5, FEM1B, FER, FER1L6, FERMT3, FES, FFAR2, FGF14, FGF8, FGR, FH, FHIP2A, FILIP1, FKBP1A, FKTN, FLNA, FLNC, FLRT2, FMO2, FMO3, FNTA, FOCAD, FOSB, FOXA1, FOXI2, FOXJ1, FOXN3, FOXP2, FOXQ1, FPGT, FPR2, FPR3, FRK, FRS2, FSIP2, FSTL3, FTO, FXYD3, FZR1, G0S2, G3BP1, GABPA, GABRP, GADD45A, GADD45B, GADD45G, GALK2, GALNT4, GAPVD1, GARIN1A, GATA2, GATM, GBP2, GBP5, GCLC, GCLM, GDAP2, GDE1, GDI2, GDPD3, GEN1, GFM1, GFM2, GFPT1, GHITM, GIGYF1, GJD3, GLCCI1, GLIS3, GLO1, GLOD4, GLUD1, GMIP, GMPS, GNG12, GNPDA2, GOLGA8B, GOLGA8N, GOLPH3L, GORASP2, GPD1L, GPD2, GPI, GPM6B, GPR132, GPR153, GPR155, GPR160, GPRIN3, GPSM1, GRSF1, GSKIP, GSS, GSTA1, GSTA2, GSTM2, GTF2I, GTF2IRD2, GTF2IRD2B, GTF3A, GTPBP10, GTPBP6, GUF1, GXYLT2, GZMB, HACD3, HACD4, HACL1, HADHA, HADHB, HAPLN3, HAT1, HBB, HBEGF, HCAR3, HCFC2, HCK, HDAC2, HELZ, HELZ2, HEMK2, HEPACAM2, HERC4, HERC6, HES4, HHLA2, HIBADH, HIF1AN, HINT1, HIP1R, HIPK1, HIVEP3, HK3, HLF, HLTF, HMCN2, HMGB1, HMGCS1, HMGCS2, HMGN1, HMGN3, HMGXB3, HNRNPA1, HNRNPH2, HOATZ, HOOK1, HPGD, HPS3, HSD17B12, HSD17B13, HSDL2, HSPA1A, HSPA4L, HSPA6, HSPE1, HSPH1, HTN1, HYCC2, HYDIN, IARS2, IBTK, ICA1L, ICAM4, ICAM5, ICE2, IDE, IDH1, IDH3A, IDS, IER2, IER3, IER5, IER5L, IFI27, IFIH1, IFITM10, IFT172, IFT22, IFT38, IFT46, IFT56, IFT57, IFT74, IFT80, IFT81, IFT88, IGF1, IGF2R, IGFBP5, IGIP, IGSF10, IKZF2, IL12RB2, IL1R2, IL33, IL3RA, IL4I1, IL4R, IL5RA, IMPA1, INAFM1, INCENP, INHBA, INIP, INTU, IPMK, IPO11, IPO5, IPO9, IQCH, IQCK, IQUB, IRAG2, IRAK1BP1, IRAK2, IRF7, ISCU, ISG15, ISG20, ITGA2, ITGAM, ITGAX, ITGB8, ITPRIP, JAKMIP3, JCHAIN, JDP2, JKAMP, JUNB, KANSL1L, KAT7, KATNAL1, KCNG2, KCNJ6, KCNRG, KCTD1, KIAA0232, KIAA1143, KIAA1191, KIAA1328, KIAA1671, KIAA2012, KIF21A, KIF21B, KIF27, KIF2A, KIF6, KIFAP3, KIFC2, KLF12, KLF2, KLHDC10, KLHDC4, KLHL11, KLHL20, KLHL27, KLHL28, KLHL8, KLHL9, KMT2B, KPNA3, KPNA5, KRABD5, KRI1, KRR1, L2HGDH, LAMB3, LAMP2, LANCL1, LAPTM4B, LARP4, LATS1, LCA5, LCLAT1, LCOR, LCORL, LDLRAD1, LDLRAD4, LENG1, LEPROT, LGALS3, LGALS8, LIG4, LILRB3, LIN7C, LIPA, LIX1L, LMAN1, LMBRD1, LMNB2, LMO4, LMTK1, LMTK3, LNPEP, LONP2, LOXHD1, LPAR3, LPCAT1, LPGAT1, LPP, LRBA, LRIG1, LRIG2, LRP11, LRP2BP, LRPPRC, LRRC34, LRRC37A2, LRRC37A3, LRRC37B, LRRC57, LRRC58, LRRIQ1, LRRK1, LRRN2, LRTOMT, LSM12, LSM8, LUC7L2, LY75, LYPLA1, LYRM2, LYRM7, LZIC, LZTFL1, MACROD1, MAD1L1, MAFF, MAFG, MAFK, MAGED1, MAGED2, MAK, MAL2, MAMSTR, MANEA, MAP1A, MAP1B, MAP2K4, MAP3K19, MAP3K2, MAP4, MAP4K3, MAP4K5, MAP6, MAP7D1, MAPK1, MAPK9, MAPKAPK5, MATCAP2, MATR3, MBNL1, MBNL2, MBNL3, MCCC2, MCEMP1, MCFD2, MCTS1, MDH1B, MEA1, MECOM, MED1, MED14, MED18, MED21, MEIS2, METAP1, METRNL, METTL15, METTL21A, METTL5, MFF, MFSD6, MGST1, MGST3, MID1, MIMS2, MIOS, MIPOL1, MKLN1, MKRN2, MLF1, MLKL, MMADHC, MMP10, MMP25, MMP9, MMS22L, MNMIP1, MOB1A, MOB1B, MOB4, MOCOS, MOCS2, MOGS, MORC4, MORF4L1, MORF4L2, MORN2, MPDZ, MPHOSPH9, MPND, MPP7, MPV17L, MROH7, MRPL19, MRPL3, MRPL35, MRPL37, MRPL42, MRPL50, MRPS14, MRPS18B, MRPS22, MRPS27, MRPS30, MRPS31, MRPS35, MRRF, MS4A8, MSH3, MSI2, MSL2, MSMB, MSMO1, MTA3, MTAP, MTCH2, MTFR1L, MTMR10, MTMR12, MTMR2, MTMR6, MTO1, MTPAP, MTPN, MTR, MTRF1L, MTRFR, MTRR, MTSS1, MTURN, MTUS1, MTX2, MTX3, MUC15, MUC16, MUC5AC, MYB, MYCBP, MYCT1, MYD88, MYLK3, MYO15B, N4BP2, NAA35, NAALADL2, NAB2, NACA, NAE1, NAPG, NAT1, NAV3, NBAS, NBEA, NBEAL1, NBEAL2, NBPF14, NBPF20, NBPF3, NBPF9, NBR1, NCALD, NCF4, NCK1, NCKAP1, NCOA4, NDFIP1, NDUFA5, NDUFA9, NDUFB4, NDUFB5, NDUFS1, NDUFV3, NEBL, NEDD4, NEDD4L, NEDD8, NEGR1, NEK10, NEK11, NEK4, NEK5, NEK7, NEMP1, NET1, NF1, NFAM1, NFATC3, NFIA, NFIB, NFKB2, NFKBIA, NFKBID, NFKBIL1, NFX1, NGRN, NHLRC2, NHS, NIPAL2, NIPAL3, NIT2, NKG7, NLK, NLRP3, NMD3, NME2, NME5, NME7, NNT, NOL11, NOMO3, NOPCHAP1, NOTCH1, NPAT, NPEPPS, NPHP3, NPIPA1, NPIPA7, NPIPB5, NQO1, NR1D2, NR2C2, NR3C2, NRAS, NSUN3, NSUN7, NT5DC1, NTPCR, NUCB1, NUCB2, NUCKS1, NUDCD2, NUDT12, NUDT21, NUDT3, NUDT4, NUP155, NUP205, NUP54, NUP88, NUP93, NUS1, NUTF2, NWD1, OAT, OBSL1, ODAD2, ODAD4, ODC1, ODF2L, OGFR, OGT, OLA1, OMA1, OMG, OPHN1, OPRM1, ORC4, ORC6, OSBPL6, OSCP1, OSGIN1, OSGIN2, OSM, OTOF, OTUD4, OTX1, OXA1L, OXR1, P2RX6, PABIR1, PACRGL, PAFAH1B3, PAICS, PAIP1, PAIP2B, PALLD, PALMD, PAPOLG, PAPSS1, PAQR3, PARK7, PARP6, PARVA, PAX9, PBX1, PCDHA4, PCGF5, PCLO, PCM1, PCSK5, PDCD2, PDCD6IP, PDE4DIP, PDE8A, PDIA4, PDLIM1, PEAK1, PEAR1, PEBP1, PER3, PERP, PEX1, PEX2, PEX3, PFDN5, PFKFB3, PFN2, PGAM1, PGM2L1, PGM3, PHC1, PHF10, PHF6, PHKB, PHLDA2, PHPT1, PIAS1, PIAS3, PIERCE1, PIEZO1, PIGA, PIGK, PIGP, PIGR, PIH1D2, PIK3C2A, PIK3CB, PIK3R1, PIK3R3, PIM3, PJA2, PKIB, PKP2, PKP4, PLA2G12A, PLAC8, PLAG1, PLAUR, PLCB4, PLCE1, PLCG2, PLCH1, PLEKHA1, PLEKHA2, PLEKHA3, PLEKHA5, PLEKHF2, PLEKHG2, PLEKHG6, PLEKHM2, PLEKHN1, PLEKHO2, PLEKHS1, PLLP, PLOD2, PLS1, PMPCB, PNPLA4, PNPLA6, PNPLA7, PNPO, POC1B, POF1B, POLD1, POLK, POLR2J3, POLR2K, POLR2M, POLR3C, POT1, POU2AF1, POU2F1, PPARGC1A, PPFIA3, PPHLN1, PPIA, PPIL3, PPIL6, PPIP5K1, PPIP5K2, PPM1H, PPM1L, PPP1R12C, PPP1R15A, PPP1R18, PPP1R2, PPP2R3A, PPP6C, PRDM1, PRDX1, PRDX3, PRDX5, PRDX6, PREPL, PRF1, PRKAA1, PRKACB, PRKAR2A, PRKAR2B, PRKCD, PRKCI, PRKD3, PRKX, PROK2, PROM1, PROSER1, PROX1, PRRC1, PRRG3, PRRT2, PRSS12, PRSS22, PRSS23, PSD, PSD3, PSMA1, PSMA2, PSMA5, PSMB4, PSMB5, PSMB7, PSMD14, PSMD5, PSMG2, PSTPIP1, PTAR1, PTBP3, PTCD2, PTCD3, PTER, PTGFR, PTGR2, PTGR3, PTK2, PTPN3, PTPN4, PUM2, PUS7L, PYURF, QPCTL, QRICH1, QRSL1, QSER1, R3HDM1, RAB11A, RAB14, RAB22A, RAB24, RAB27B, RAB36, RAB3B, RAB3GAP2, RAB3IP, RAB4A, RAB6A, RABGGTB, RABL2A, RABL2B, RAD51D, RAI14, RALGAPB, RALGPS2, RANBP17, RAP1B, RAP2A, RARS2, RASD1, RASGRF1, RASSF6, RASSF9, RAVER2, RBAK, RBBP4, RBBP9, RBFOX1, RBL2, RBM12, RBM18, RBM24, RBM3, RBMS2, RBMS3, RBMX, RC3H2, RCAN3, RCN2, RCOR3, REEP5, RELB, RELT, REPS1, REST, REV3L, RFK, RFX3, RFX7, RGMB, RGPD5, RGPD6, RGR, RGS22, RHBDF1, RHBDF2, RIMOC1, RIMS1, RMDN1, RNASEH2C, RNASEK, RNF11, RNF130, RNF152, RNF217, RNF38, RNF39, RNFT2, RNLS, ROPN1L, RORA, RP1, RPAP2, RPE, RPGRIP1L, RPL10, RPL10A, RPL12, RPL14, RPL15, RPL17, RPL21, RPL22, RPL23, RPL23A, RPL27, RPL30, RPL31, RPL34, RPL35A, RPL36A, RPL37, RPL37A, RPL39, RPL4, RPL41, RPL5, RPL6, RPL7A, RPL7L1, RPL9, RPLP0, RPP30, RPS10, RPS11, RPS12, RPS13, RPS15A, RPS17, RPS18, RPS20, RPS23, RPS27, RPS27A, RPS29, RPS3A, RPS4X, RPS6, RPS6KA4, RPS6KA6, RPS8, RPSA, RRM1, RRM2B, RSBN1L, RSL24D1, RSPH1, RSPH10B, RSPH10B2, RSPH3, RSPH4A, RUFY4, RWDD4, RYK, S100A12, S100A9, SAA1, SACK1A, SACK1F, SAMD12, SAMHD1, SAR1A, SAR1B, SARAF, SAXO2, SBNO2, SCAI, SCAMP1, SCARB2, SCARF1, SCD, SCD5, SCGB1A1, SCLY, SCMH1, SCNM1, SCOC, SCRN1, SCYL2, SDF4, SDHC, SDHD, SDR42E1, SEC14L3, SECISBP2L, SECTM1, SEH1L, SEL1L3, SELENBP1, SEMA3A, SEMA3B, SEMA3C, SEMA5A, SEMA6B, SENP3, SEPHS1, SEPSECS, SERF2, SERPINB11, SERPINB3, SERTAD2, SESN3, SESTD1, SF3B3, SFT2D2, SGK3, SGMS2, SGPP2, SH2B2, SH3BGRL, SH3BGRL2, SH3BP4, SH3D19, SHPRH, SHQ1, SHROOM3, SIAE, SIKE1, SKIC3, SKP1, SLC11A1, SLC12A2, SLC15A2, SLC16A3, SLC16A7, SLC18A1, SLC25A16, SLC25A3, SLC25A30, SLC25A36, SLC25A40, SLC25A46, SLC25A47, SLC25A5, SLC26A2, SLC26A4, SLC27A2, SLC2A6, SLC30A1, SLC30A7, SLC30A9, SLC31A1, SLC35B3, SLC35F5, SLC39A10, SLC39A9, SLC3A2, SLC40A1, SLC44A1, SLC5A8, SLC6A4, SLC7A2, SLC7A5, SLC8A2, SLC9A3, SLCO3A1, SLCO4C1, SLF2, SLPI, SMAD4, SMAD5, SMAP1, SMARCAD1, SMC2, SMIM14, SMIM15, SMN2, SMYD2, SNAPC3, SNRK, SNRPD3, SNRPE, SNTN, SNX13, SNX5, SOAT1, SOCS1, SOCS3, SOCS4, SOCS5, SOD1, SORBS2, SOS1, SOX9, SP6, SPA17, SPAG1, SPAG16, SPAG17, SPAG6, SPAST, SPATA18, SPATA6, SPATA6L, SPATA7, SPCS1, SPECC1L, SPEF2, SPHK1, SPIN1, SPOCK2, SPOPL, SPRN, SPRR1A, SPTBN5, SPTLC3, SRD5A1, SRD5A2, SRGAP1, SRI, SRP14, SRR, SS18, SSBP1, SSBP2, SSPN, SSX2IP, ST13, STAG2, STAM, STAM2, STAP1, STAU2, STEAP2, STK10, STK33, STMN3, STOML3, STOX1, STOX2, STPG1, STRBP, STX11, STX4, STXBP4, STXBP5, STYX, SUB1, SUCLG2, SUGT1, SULT1B1, SUMO2, SUN2, SUPT20H, SUPT4H1, SVEP1, SVIP, SYBU, SYNJ2BP, SYPL1, SYT17, SYTL2, TAF9, TAOK1, TAP1, TARBP1, TBC1D26, TBC1D32, TBC1D5, TBC1D8B, TBCEL, TBCK, TBK1, TBL1XR1, TC2N, TCAF1, TCAIM, TCEA1, TCEANC2, TCF12, TCHH, TCIRG1, TCP1, TCP11L2, TCTA, TCTN1, TCTN3, TDRD3, TEAD1, TEKT1, TEX10, TEX26, TEX9, TF, TFAM, TFCP2L1, TFDP2, TFPI, THAP5, THAP6, THEMIS2, THUMPD1, TIAL1, TIGD1, TIMM10B, TIMM23, TIMMDC1, TLR3, TM9SF2, TMBIM6, TMC5, TMED10, TMED7, TMED9, TMEM106B, TMEM107, TMEM116, TMEM135, TMEM138, TMEM144, TMEM14B, TMEM14C, TMEM150C, TMEM161B, TMEM167A, TMEM182, TMEM212, TMEM213, TMEM230, TMEM231, TMEM232, TMEM245, TMEM254, TMEM263, TMEM33, TMEM45A, TMEM59, TMEM67, TMEM68, TMEM88, TMPO, TMT1A, TMTC3, TMX2, TMX3, TNF, TNFAIP2, TNFAIP6, TNFRSF10C, TNIP2, TNIP3, TNK2, TNNI2, TOMM20, TOMM34, TOP2B, TOX3, TP53INP1, TP53RK, TP63, TPGS2, TPH2, TPM2, TPPP3, TRAF5, TRAK1, TRAK2, TRANK1, TRDMT1, TREM1, TREML4, TRIM13, TRIM17, TRIM2, TRIM24, TRIM32, TRIM34, TRIM69, TRIM8, TRIP10, TRIQK, TRMT1L, TRMT5, TRPM2, TRUB2, TSC22D1, TSC22D4, TSGA10, TSKU, TSNAX, TSPAN1, TSPAN13, TSPAN19, TSPAN3, TSPAN6, TTBK2, TTC12, TTC29, TTC39B, TTC39C, TTC7B, TTC8, TTL, TTLL7, TUBA1A, TUBA1B, TUBA4B, TUBB4B, TUBGCP5, TULP2, TULP3, TWF1, TXNDC9, TXNRD1, TYMP, TYW3, TYW5, UACA, UAP1, UBA2, UBE2D4, UBE2G1, UBE2S, UBE2V1, UBE2V2, UBLCP1, UBQLN1, UBR3, UBR7, UBXN1, UBXN10, UCP2, UEVLD, UFC1, UFL1, UGDH, UGGT2, UGT2A1, UGT8, UHMK1, UNC80, UQCRC2, URI1, USP1, USP14, USP16, USP2, USP30, USP35, USP45, USP46, USP53, VAMP3, VAMP5, VCF2, VDAC1, VDAC3, VEZF1, VMA21, VPS11, VPS25, VPS35, VPS37B, VPS9D1, VSTM2L, VTA1, VWA3B, VWA5A, WDPCP, WDR11, WDR12, WDR19, WDR31, WDR35, WDR36, WDR38, WDR41, WDR49, WDR54, WDR5B, WDR73, WDR75, WDR77, WEE1, WFDC2, WWP1, WWTR1, XPNPEP3, XPO1, XPO4, XPO7, XPOT, XRCC5, XRCC6, YES1, YIPF4, YIPF5, YIPF6, YPEL2, YWHAQ, YY1AP1, ZBBX, ZBED5, ZBED6, ZBTB17, ZBTB20, ZBTB25, ZBTB33, ZBTB38, ZBTB41, ZBTB44, ZBTB6, ZC2HC1A, ZC3H11D, ZC3H12A, ZC3H14, ZC3H6, ZFAND1, ZFP14, ZFP3, ZFP36, ZFP90, ZFP91, ZFPM1, ZFYVE16, ZGPAT, ZKSCAN8, ZMAT3, ZMYM2, ZMYND15, ZNF100, ZNF121, ZNF124, ZNF134, ZNF138, ZNF141, ZNF146, ZNF148, ZNF181, ZNF19, ZNF195, ZNF207, ZNF224, ZNF24, ZNF253, ZNF254, ZNF26, ZNF260, ZNF268, ZNF273, ZNF276, ZNF28, ZNF3, ZNF302, ZNF316, ZNF322, ZNF33A, ZNF33B, ZNF347, ZNF354B, ZNF37A, ZNF382, ZNF383, ZNF391, ZNF426, ZNF43, ZNF431, ZNF44, ZNF440, ZNF445, ZNF451, ZNF467, ZNF471, ZNF474, ZNF480, ZNF484, ZNF487, ZNF493, ZNF506, ZNF510, ZNF513, ZNF518A, ZNF519, ZNF529, ZNF532, ZNF548, ZNF549, ZNF559, ZNF562, ZNF570, ZNF571, ZNF585A, ZNF585B, ZNF605, ZNF639, ZNF644, ZNF652, ZNF664, ZNF675, ZNF678, ZNF680, ZNF681, ZNF704, ZNF721, ZNF736, ZNF737, ZNF766, ZNF770, ZNF778, ZNF780A, ZNF780B, ZNF787, ZNF791, ZNF8, ZNF805, ZNF808, ZNF816, ZNF84, ZNF845, ZNF891, ZNF91, ZNF92, ZSWIM4, ZYG11B

Column: 10020_2022_513_MOESM2_ESM.xlsx-DEGs_COVID-19_vs_HC-Genes
Caption: of which 309 genes were upregulated, and 36 genes were downregulated in COVID-19 (Fig. **2**)  Additional file 2: Table S1. Differentially expressed genes of whole blood (WB) when COVID-19 patients compared with healthy control (HC) individuals; significant Biological Processes (BPs), molecular functions (MFs), and cellular components (CCs) categories obtained from EnrichR and ToppGene databases; Significant hallmark pathways and enriched pathways acquired by EnrichR and ToppGene databases; The common results of GO-terms and enriched pathways between EnrichR and ToppGene databases
Genes (342): A3GALT2, ABCA13, ABCC11, ACOXL, ADAMTS2, ADCY4, ADPRHL1, AGRN, AK4, ALDH1A2, ALPK3, ANKRD22, ANKRD34B, ANKRD35, AP3B2, APBB2, APOBEC3B, ARHGAP23, ARHGAP29, ATP2C2, ATP8B1, AURKB, BAMBI, BATF2, BEGAIN, BEND7, BIRC5, BMAL2, BMX, BPI, BTN1A1, C1QB, C1QC, C1orf105, CA12, CA4, CACNA1A, CACNA1E, CAMP, CCDC27, CCNA2, CCNB2, CD177, CDC20, CDC25A, CDC45, CDC6, CDCA2, CDCA3, CDCA5, CDH4, CDK1, CEACAM6, CEACAM8, CEP55, CES1, CETP, CFAP251, CHD5, CHIT1, CILP, CLSPN, CMPK2, CNR1, COL23A1, COL27A1, CPNE4, CRISP3, CSMD1, CXCL10, DAAM2, DEFA4, DGKI, DHCR24, DNAH10, DOCK1, DOCK6, DRAXIN, DZIP1L, E2F7, E2F8, EFCAB12, EGLN2, EIF1AY, ELANE, EPB42, EPHB2, EPSTI1, ERG, ESPL1, ETV7, EXOC3L1, FAM174B, FBN1, FBXO39, FCER1A, FECH, FGF13, FSTL4, G0S2, GALNT14, GBP6, GCM1, GGH, GLDC, GOLGA8M, GPR15, GPR84, GPRIN1, GREB1, GSTM1, GSTO2, GTF2H2C, GTSE1, H1-6, H2AC14, H2AC4, H2BC17, H3C2, H3C3, H3C8, H4C11, H4C14, HASPIN, HBA1, HBB, HBG2, HECW2, HJURP, HMCN1, HMGB3, HP, HPD, HYDIN, IFI27, IFI44, IFI44L, IFI6, IFIT3, IFITM10, IFITM3, IFT56, IL24, IL27, IL5RA, ILDR2, INHBB, INSC, INSL3, IQGAP3, ISG15, ITGA7, ITGAD, JUN, KAZN, KCND1, KCNMA1, KCNN3, KIAA0319, KIAA1549, KIAA1614, KIAA1958, KIF18B, KIF20A, KIFC1, KIR2DL3, KIR2DL4, KL, KLHDC8B, KSR2, LCT, LGSN, LHFPL6, LIMCH1, LIMS2, LIPC, LRRC3, LRRC43, LRRN1, LRRN3, LY6E, LY6G5C, MAB21L3, MAP3K15, MARCO, MATCAP1, MCM10, MDK, MMP19, MMP8, MMP9, MPO, MS4A4A, MUC16, MYBPH, MYCBPAP, MYLK3, MYO10, MYO15A, MYO16, MYO18B, MYO7A, MZB1, NAV3, NFASC, NKD1, NMNAT2, NOG, NOS1AP, NOTCH3, NRIP2, NT5DC2, NTSR1, OAS3, OASL, OLFM4, OLFML2A, OLR1, OPLAH, OR10G2, OR2A42, OR2B6, OR2W3, OR52K1, ORC1, OSBPL6, OTOF, PARVA, PDCD1LG2, PDE2A, PDZK1IP1, PID1, PIF1, PITPNM3, PKD1L1, PKMYT1, PLK1, PLSCR2, PLVAP, PMEL, PNPLA1, POLQ, PRR16, PTGDR2, PTGR1, PTH2R, PTPRG, PTPRN2, PYCR1, RAB19, RAD51, RAPGEF5, RGL3, RGS16, RNASE1, RNASE2, RNF182, ROPN1L, RPH3A, RRM2, RSAD2, RUFY4, S100A8, S100P, SAMD15, SATB2, SCN1B, SCN5A, SCNN1A, SERINC2, SERPINB10, SERPINE1, SERPING1, SH3PXD2B, SH3RF3, SH3TC2, SHCBP1, SHISA4, SIGLEC1, SIGLEC14, SIGLEC15, SKA1, SLC14A2, SLC1A3, SLC24A5, SLC26A8, SLC28A3, SLC45A2, SLC5A11, SLC5A9, SLC6A12, SLC6A13, SLCO4A1, SNCA, SOCS1, SORBS2, SORCS2, SPAG5, SPATC1, SPATS2L, SPC24, SPDYC, SRSF12, STRADB, SUCNR1, TACSTD2, TBC1D8B, TCN1, TCN2, TDRD9, TEK, TENT5C, TEX22, TICRR, TMEM158, TMEM252, TNFAIP6, TNFSF15, TNNT3, TPST1, TRIM6, TRIM69, TRIP13, TRMT9B, TROAP, TRPM4, TRPV4, TRPV5, TSPAN5, TUBB2A, TUFT1, TXNDC5, TYMS, UBE2C, UBQLNL, UGT2B11, UPB1, USP18, VWA7, WNT5B, ZBED2, ZNF396

Column: 10020_2022_513_MOESM7_ESM.xlsx-features_WB-The_GO_terms_and_enriched_pathways_for_LASSO_features_of_WB_samples
Caption: Additional file 7: Table S6. The significant GO terms and enriched pathways for LASSO features of WB and NP samples
Genes (18): ABCC11, BEGAIN, C1QC, CDCA5, EIF1AY, GOLGA8M, GSTM1, GTF2H2C, INSC, LGSN, NMNAT2, NOS1AP, OTOF, SCN5A, SLC24A5, SLC45A2, TRIP13, UGT2B11

Column: 10020_2022_513_MOESM7_ESM.xlsx-features_NP-The_GO_terms_and_enriched_pathways_for_LASSO_features_of_NP_samples
Caption: Additional file 7: Table S6. The significant GO terms and enriched pathways for LASSO features of WB and NP samples
Genes (18): ADAM17, BBS10, COPA, CXCL10, CXCL11, IFI44L, IFI6, IFIT2, IL1R2, LAMB3, MIF, NUCB1, SAMHD1, SDC1, SIGLEC1, TIMM13, TMED9, XAF1

Column: 10020_2022_Article_513.nxml--NP
Caption: and an absolute value of logFC more than 1.3 were selected (described in Table **2**)  The selected features based on the criteria* in the train sets of WB and NP samplesGeneSLC24A5SLC45A2C1QCNMNAT2LGSNHIST2H4AINSCGOLGA8MCDCA5NOS1APBEGAINOTOFUGT2B11GSTM1OR10G2TRIP13CCDC27ABCC11EIF1AYOR2A42GTF2H2CSCN5A
Genes (23): ADAM17, ADIRF, BBS10, C19orf33, COPA, CXCL10, CXCL11, DYNLT4, IFI44L, IFI6, IFIT2, IL1R2, LAMB3, MIF, NUCB1, OR1I1, SAMHD1, SDC1, SIGLEC1, TIMM13, TMA7, TMED9, XAF1

Column: 10020_2022_Article_513.nxml--Unnamed_5
Genes (22): ABCC11, BEGAIN, C1QC, CCDC27, CDCA5, EIF1AY, GOLGA8M, GSTM1, GTF2H2C, H4C14, INSC, LGSN, NMNAT2, NOS1AP, OR10G2, OR2A42, OTOF, SCN5A, SLC24A5, SLC45A2, TRIP13, UGT2B11
